Gene lists read by software from the paper's tables and supplementary files (Rummagene). Names were converted to human gene symbols, whatever the organism studied; row order is not kept.

Genes (32): AKR1A1, PGK1, ARMCX1, DIS3L, TMOD3, IDH1, HNRNPK, EEF2, XXYLT1, NIT2, PA2G4, PSMB7, CAPZA1, PDIA3, ANXA7, INA, FUBP1, IMMT, TRIM28, PKM, RBM4, HSPA5, CCT6A, CCT2, ENO1, HNRNPH1, TUBA1C, ALDH1A1, VCP, LMNA, HSPA8, CRK
Column: mmc4.xlsx-Sheet1-Unnamed_1
Caption: Supplementary material

Genes (198): PSMC3, NCAPD3, COPE, ACTB, HNRNPL, KRT7, EIF1AX, ARHGDIA, BCO2, HSPB1, AKR1C2, IMPDH2, ANXA1, FSCN1, IDH1, SEPTIN9, AKR1A1, GART, PLD2, HNRNPC, PRDX3, ALDH2, PAFAH1B3, LASP1, KRT18, MSN, UQCRFS1, PSMB3, ZYX, JARID2, ENO1, HSPA2, EZR, TRIM28, CLIC1, ERP29, PSME3, VBP1, HNRNPAB, RTRAF, ANKLE2, GSTO1, RGS1, TCP1, C1QTNF9B, PNPO, CALD1, CAPZA2, PRDX6, SRSF1, NONO, STOML2, NME1, ANXA3, NDUFV2, OSBPL8, KHSRP, EEF2, ACTG1, NANS, GSTP1, ANXA7, XXYLT1, ATP5F1A, ECH1, BUB3, DYNC1I2, AUH, METTL18, NT5C, PDXK, ANXA2, YWHAE, BAG2, HNRNPK, PID1, HNRNPF, PSMB7, ITPA, EIF3I, ECHS1, TUBA1C, DRC11, STIP1, INA, UBE2K, PDIA3, KRT8, PSMA1, CSTF1, CCT5, HTRA2, PPA1, SOD1, ALDH1A1, APRT, CAPZA1, HSPA8, CAPZB, TUBB, VDAC2, ALDH1B1, SFPQ, RBM4, PSMB4, CCT6A, OFD1, SF3B1, ANXA4, EEF1D, MRS2, GLRX3, HNRNPH1, WDR19, ACAT2, CRK, GLO1, PPP1R7, SDHAF1, GRB2, BRCC3, ALB, FAH, PSMA6, HSPD1, RBM8A, PDHA1, PKM, PDHB, SAXO1, HNRNPA1L2, HSPA5, KRT10, TUFM, FUBP1, PRDX4, SEPTIN11, PGAM1, SYNCRIP, HSP90AA1, LMNB1, CIAPIN1, PSMD14, ARMCX1, CSTF2, PDLIM1, SEC13, CAPNS1, PCBP2, PLIN2, UCHL1, HSP90AB1, UFD1, PGK1, GRPEL1, AKR1B1, PCBP1, NDUFS1, PAFAH1B2, PA2G4, ANXA11, TPI1, TARDBP, UGDH, IMMT, TUBB4B, HSPA1A, PSMC5, NIT2, PHB1, TREM1, CYB5R3, ATP5F1B, IPO4, PNMA6A, CCT2, DIS3L, LMNA, IDH3A, GMPS, CMPK1, ACTN4, HNRNPDL, EPHX3, VCP, FKBP4, MAT2A, HSPA9, MPST, PGP, MRPS22, DLST, VIM, METAP2, PSMC4, TMOD3, PARK7, KRT81
Column: mmc3.xlsx-ProteinID_A549_2D-GE-Unnamed_6
Caption: Supplementary material

Paper: PMC4949731
